Paper: PMC11369800
Source: Rummagene, which extracts columns of genes from supplementary tables. Genes are given as human symbols even where the study used another organism, and not in the table's order.

Column: MGG3-12-e70005.nxml-TABLE_1-Gene
Genes (10): CC2D2A CLRN2 DTHD1 PROM1 QDPR RAB28 RBPJ SEPSECS SLC34A2 TAPT1

Column: MGG3-12-e70005.nxml-TABLE_2-Gene
Genes (10): BOD1L1 DHX15 FBXL5 LCORL LDB2 PCDH7 PPARGC1A RBPJ SLIT2 STIM2
